Paper: PMC9130473
Gene lists read by software from the paper's tables and supplementary files (Rummagene). Names were converted to human gene symbols, whatever the organism studied; row order is not kept.

Column: DataSheet1.xlsx-Supptable_2_Somatic_mutation-Unnamed_1
Caption: Click here for additional data file
Genes (781): ABCA13, ABCA3, ABHD11, ABHD13, ABHD3, ABL1, ABL2, ACO1, ACP6, ACSS3, ADAM12, ADAM21, ADAM28, ADAMTS1, ADAMTS7, ADCY3, ADCY7, ADCY8, ADGRB3, ADGRG4, ADGRV1, ADH1B, ADRA2C, AFF1, AGO1, AGO4, AK9, AKAP12, AKAP9, AKNA, AKT3, AMPD1, ANK2, ANKFY1, ANKLE2, ANKRD11, ANKRD28, ANKRD31, ANKRD53, ANO5, ANO6, AP1M1, APBA2, APLP1, APOB, AR, ARHGAP23, ARHGAP31, ARHGAP33, ARHGAP6, ARHGEF11, ARMCX4, ARMH4, ASTL, ASTN1, ATF7IP, ATP10B, ATP10D, ATP1A4, ATP4A, ATP6V0E2, ATP8A1, AURKB, AXIN1, B3GALT5, BAZ1B, BAZ2A, BCAM, BCL2L2, BCL6, BCLAF1, BEND2, BEND5, BICD1, BIRC6, BKGD, BLK, BLTP1, BMPER, BPI, BTBD8, C4orf50, C5orf34, C8orf44-SGK3, C8orf48, CAB39L, CABS1, CACNA1A, CACNA1E, CACNA1F, CACNA1G, CACNA1S, CACNA2D3, CADM1, CALD1, CAPN1, CASP5, CASP7, CASQ2, CCDC142, CCDC150, CCDC3, CCL4L1, CCNA2, CD180, CD99L2, CDC42BPB, CDH18, CDH20, CDK12, CELSR2, CEP170, CEP350, CEP57, CEP78, CERS4, CFAP299, CFAP44, CFAP47, CFAP74, CHD7, CHD8, CHIC1, CHIT1, CHRM2, CHRM3, CIRBP, CITED1, CLDN16, CLEC6A, CLK1, CLUH, CMPK2, CNGA2, CNTNAP3B, COL10A1, COL12A1, COL15A1, COL6A1, COLGALT2, COMMD9, CPA3, CPB2, CPED1, CRB3, CREBBP, CRYAA, CSMD3, CSPG5, CTNNA3, CTNNBL1, CTNND2, CTSG, CTSV, CYLC1, CYLD, CYP1A1, CYSLTR2, DCAF10, DCAF12L1, DCAF12L2, DCAF7, DCAF8L1, DCDC1, DCST2, DDIAS, DDX51, DENND4C, DENND5B, DET1, DIAPH3, DIO1, DMD, DNAAF1, DNAAF9, DNAH5, DNAH6, DNAH9, DNAJC17, DNTTIP1, DOCK10, DOCK3, DOCK4, DOCK7, DPM3, DPYS, DRC4, DRC7, DRG1, DRG2, DSCAM, DSG3, DUSP15, EEA1, EEF1D, EFTUD2, EGFLAM, ELP2, EMC2, ENAM, ENO2, ENPP3, EPHA6, EPHB1, EPHB6, ERAP2, ERBB2, ERGIC3, ETNK2, EXOC2, EXOC3L4, EXOC6B, EYS, F2RL3, FAM120B, FAM13B, FAM161B, FAM180B, FAM47C, FANCF, FAP, FAS, FAT1, FAT4, FAXC, FBN3, FBXO15, FBXO4, FCAR, FCGBP, FERD3L, FGL1, FGL2, FLAD1, FOLR2, FOXG1, FOXO6, FOXR1, FREM1, FSTL5, FYB2, GALE, GALNT9, GARIN2, GARIN3, GARRE1, GBE1, GCGR, GDI1, GGCX, GH2, GMIP, GMPPA, GNA13, GNG8, GNL2, GNPTAB, GOLGA2, GOLGA3, GPHA2, GPR107, GPR132, GPR143, GPR156, GPR37, GPS1, GRIA3, GSDMC, GSE1, GSTA5, GTF3C1, GUCY2D, H2AC12, H4C13, HAUS8, HAVCR2, HCFC1, HCFC2, HCK, HCN4, HCRT, HELZ, HELZ2, HEPHL1, HERC2, HEXA, HIF3A, HIP1R, HK3, HLA-A, HNMT, HNRNPA3, HOXA3, HOXB13, HOXC13, HPDL, HRNR, HSP90AB1, HSPA9, HTATIP2, HUWE1, IFNLR1, IGF2R, IGFBPL1, IL20RA, IL21R, IL2RG, IL36R, ILKAP, INHBB, INO80E, INSRR, INTS6L, IQCC, IQGAP3, IRF2BP1, IRF4, IRS4, ISCA1, ISLR, ITGA11, ITGA3, ITGB1, ITIH5, IVNS1ABP, JAM2, JMJD4, JUNB, KALRN, KASH5, KAT2B, KAZN, KCNH1, KCNJ12, KCNV1, KDM5B, KDM6A, KEAP1, KIAA1191, KICS2, KIF21B, KIF3A, KIF4A, KIF5B, KIRREL3, KLC2, KLHL20, KLHL21, KLHL26, KLHL31, KLHL42, KLK13, KMT2C, KMT2D, KPNA5, KRABD2, KRAS, KREMEN2, KRT15, LAMB3, LANCL2, LARP1, LEPROT, LILRA1, LINGO4, LONRF3, LOXHD1, LOXL1, LPCAT3, LRCH2, LRP1, LRP2, LRRC37A, LRRC41, LRRC7, LRRTM4, LTBP4, LUZP2, LYG1, LYPLA2, MACF1, MANEA, MARVELD3, MAST4, MATN2, MBD1, MBNL3, MCAM, MCF2, MCF2L2, MCM3AP, MDGA1, MED12, MED13, MED24, MIB2, MICAL1, MID1IP1, MINDY4, MLKL, MME, MMP21, MMS19, MN1, MOCS3, MORC3, MPHOSPH6, MROH2B, MRPL47, MRPS27, MSI2, MSR1, MTA2, MTMR7, MTOR, MUC12, MUC16, MUC20, MUC3A, MYADM, MYH15, MYH3, MYO1E, MYO5B, MYO9A, MYOF, MYORG, MYT1, MYT1L, NAA15, NAB2, NACC1, NALCN, NAT8, NAT9, NAV1, NBAS, NBR1, NCAN, NCBP1, NCLN, NDUFA2, NELFCD, NEURL1B, NF2, NFE2L3, NFX1, NID1, NINJ1, NIPBL, NIPSNAP3B, NKAIN4, NLRP1, NLRP12, NLRP5, NLRP7, NMD3, NOC2L, NOS1, NOTCH2, NOTCH4, NPAP1, NPAS4, NPHS2, NRG1, NSUN4, NUCLEOLIN, NUP160, NUP58, NUP88, NYAP1, OBSL1, ODAD3, ODAM, OFD1, OGFRL1, OLFM3, OLFML2B, OR11G2, OR13C9, OR4E2, OR51E2, OR51L1, OR52I1, OR5H14, OR6C76, ORAI2, OTOG, OTOGL, OTUD5, P4HA3, PABPC1, PABPC4, PACSIN2, PADI3, PAIP2, PAPPA2, PARP1, PARP6, PASD1, PAX8, PCARE, PCDHA9, PCDHB2, PCDHB8, PCDHGA4, PCDHGA5, PCDHGA7, PCK1, PCSK2, PDE3A, PDIA5, PDK3, PDLIM4, PDZD2, PET117, PGAP1, PGAP4, PHACTR4, PHF12, PHF20, PHKA2, PIGL, PIK3R2, PIK3R3, PIWIL4, PKD1L3, PKHD1, PLCB1, PLCB2, PLD1, PLEKHA1, PLEKHG2, PLPPR5, PLXNA1, PLXNA2, PLXNB1, PLXNB2, PNPLA2, PODXL, POLR3C, PPFIBP1, PPIL1, PPP1R12B, PPP1R18, PPP1R26, PRDM16, PRKCZ, PRMT2, PRMT6, PRPF38A, PRPF40A, PRPF8, PRRC2B, PSG2, PSME4, PTEN, PTPDC1, PTPN13, PTPN9, PTPRB, PTPRK, PTPRN2, PTPRU, PXN, PYHIN1, PYM1, QKI, QSER1, RAD51AP2, RAF1, RALGAPA1, RALGDS, RALGPS2, RANBP3L, RAPGEF3, RAPSN, RASAL1, RASGRF2, RASGRP4, RASSF8, RBM15, RBPJ, RC3H1, RCC2, RECQL, RECQL4, REG3A, RELA, RELN, RETREG1, RGS6, RIMS4, RLF, RMI1, RNF111, RNF40, RPS3A, RRAGD, RSPRY1, RYR2, SAFB2, SAMD9L, SAXO6, SBF1, SCAI, SCN5A, SCUBE3, SEC16B, SELENOT, SEMA3D, SEMA6C, SERAC1, SF3B3, SFTA2, SGCZ, SGMS2, SH3RF1, SHANK3, SI, SIGLEC5, SINHCAF, SIPA1L1, SKA3, SKOR1, SLC11A1, SLC15A4, SLC20A1, SLC26A8, SLC43A3, SLC4A2, SLC8A2, SLC9B2, SLC9C1, SLF2, SLITRK2, SMAD4, SMAP2, SNX29, SNX32, SOCS1, SON, SPAG9, SPECC1, SPEN, SPPL3, SPTBN4, SPTBN5, SRGAP3, SRPX, SSH3, ST3GAL6, STK11, STK11IP, SUGT1, SULF1, SYK, SYNE1, SYNE2, SYNPR, TAS2R46, TAS2R50, TBC1D10A, TBC1D20, TBC1D25, TBL3, TCTN2, TEFM, TENM1, TFDP1, TFIP11, THBD, THBS3, THOC3, THSD7A, TIAM1, TICAM1, TLE1, TLR3, TMEM134, TMEM201, TMEM217, TMEM41A, TMEM53, TMOD1, TNC, TNIK, TNS3, TOMM70, TOP2B, TPCN1, TPR, TRIL, TRIM16, TRIM26, TRIM43B, TRIM64C, TRIO, TRPA1, TRPM6, TSC1, TSEN54, TTC22, TTC27, TTN, TUBGCP4, UACA, UBA1, UBAP2, UBTD2, UCK2, UCP2, UFL1, UGT3A1, UNC80, UPF3A, USH2A, USP26, USP31, USP34, USP40, USP7, VCAN, VIP, VPS13B, VPS18, VWA8, VWC2, WARS1, WBP11, WDHD1, WDR90, WIPF1, WIPI1, WNT3A, WSCD2, WWC3, XCR1, XIRP2, XK, ZAR1L, ZBED2, ZBTB2, ZBTB4, ZBTB45, ZCCHC18, ZFHX3, ZFHX4, ZFTA, ZGRF1, ZMAT1, ZMPSTE24, ZNF136, ZNF180, ZNF184, ZNF22, ZNF236, ZNF268, ZNF292, ZNF335, ZNF345, ZNF493, ZNF521, ZNF528, ZNF534, ZNF584, ZNF610, ZNF638, ZNF648, ZNF669, ZNF699, ZNF704, ZNF711, ZNF736, ZNF790, ZNF813, ZNF814, ZNF91, ZNF92, ZSCAN18, ZZEF1

Column: DataSheet1.xlsx-Supptable_2_Somatic_mutation-Unnamed_3
Caption: Click here for additional data file
Genes (51): AKAP9, ATF7IP, AXIN1, BAZ2A, BIRC6, CDK12, CHIT1, CREBBP, CTNND2, CYLD, ERBB2, EYS, FAT1, FAT4, GNA13, HERC2, HLA-A, HRNR, IRF4, KDM6A, KEAP1, KMT2C, KMT2D, KRAS, LRRTM4, MCF2, MED12, MTOR, NF2, NLRP5, NOTCH2, PABPC1, PDE3A, PLCB1, PLXNA2, PTEN, RECQL4, RELN, SMAD4, SON, SPEN, SRGAP3, STK11, TLE1, TSC1, USH2A, ZFHX3, ZFHX4, ZNF292, ZNF814, ZZEF1

Column: DataSheet1.xlsx-Supptable_3_driver_mutation-Unnamed_1; DataSheet1.xlsx-Supptable_3_driver_mutation-Unnamed_3
Caption: Click here for additional data file
Genes (63): AKAP9, ATF7IP, AXIN1, BAZ2A, BIRC6, BRCA2, CCDC66, CDK12, CHIT1, CR1, CREBBP, CTNND2, CYLD, EGFR, ERBB2, EYS, FAT1, FAT4, FBXW7, GNA13, HERC2, HLA-A, HNF1A, HRNR, IRF4, KDM6A, KEAP1, KMT2C, KMT2D, KRAS, LRRTM4, MCF2, MED12, MSH6, MTOR, NF2, NLRP5, NOTCH2, PABPC1, PDE3A, PLCB1, PLXNA2, PTCH1, PTEN, PTPRC, RECQL4, RELN, SMAD4, SON, SPEN, SRGAP3, STK11, TCHH, TLE1, TSC1, UBXN11, USH2A, ZC3H13, ZFHX3, ZFHX4, ZNF292, ZNF814, ZZEF1
